Source: Rummagene, which extracts columns of genes from supplementary tables. Genes are given as human symbols even where the study used another organism, and not in the table's order.

Genes (13): BLK CD19 CPA3 FCRL2 HDC MS4A1 MS4A2 PNOC SPIB TCL1A TNFRSF17 TPSAB1 TPSB2
Column: 41698_2024_548_MOESM1_ESM.pdf-4-Gene

Genes (16): CD8A CD8B CTSW GNLY GZMA GZMB GZMH KLRB1 KLRD1 KLRK1 NCR1 NKG7 PRF1 PTPRC XCL1 XCL2
Column: 41698_2024_548_MOESM1_ESM.pdf-4-Gene_1

Genes (15): CCL13 CD163 CD209 CD244 CD68 CD84 EOMES HSD11B1 IL21R KIR2DL3 KIR3DL1 KIR3DL2 LAG3 MS4A4A PTGER4
Column: 41698_2024_548_MOESM1_ESM.pdf-4-Gene_2

Genes (15): CD3D CD3E CD3G CD6 CEACAM3 CSF3R FCAR FCGR3B FOXP3 FPR1 S100A12 SH2D1A SIGLEC5 TBX21 TRAT1
Column: 41698_2024_548_MOESM1_ESM.pdf-4-Gene_3

Genes (17): B2M CXCL10 CXCL9 HLA-A HLA-B HLA-C ICAM1 ICAM2 ICAM3 ICAM4 ICAM5 IDO1 IFNG STAT1 TAP1 TAP2 VCAM1
Column: 41698_2024_548_MOESM1_ESM.pdf-5-Gene

Genes (10): CCL3 CCL5 CCR5 CXCL10 CXCL11 CXCL9 HLA-E HLA-F HLA-G TNFSF13
Column: 41698_2024_548_MOESM1_ESM.pdf-5-Signature_name

Genes (13): BTLA CCL4 CD160 HAVCR2 IDO1 LAG3 PDCD1 PDCD1LG2 PRF1 TGFB1 TNFRSF4 TNFRSF9 TNFSF13B
Column: 41698_2024_548_MOESM1_ESM.pdf-5-Gene_1

Genes (13): CD274 CD28 CD40 CD40LG CD70 CD80 GZMA IL10 IL6 STING1 TIGIT TNFRSF14 TNFRSF18
Column: 41698_2024_548_MOESM1_ESM.pdf-5-Signature_name_1

Paper: PMC10904822
